Gene lists read by software from the paper's tables and supplementary files (Rummagene). Names were converted to human gene symbols, whatever the organism studied; row order is not kept.

Genes (10): F2, F11, F3, F10, F9, ATP5PF, F12, F5, F8, F7
Column: BMRI2021-3849093.nxml--Formulations
Caption: explain the flow properties of lipospheres, and the results of studies were depicted in **Table 5**  The outcomes of flow properties, LS size, zeta potential, and polydispersity index of SG-loaded lipospheresAngle of reposeF1F2F3F4F5F6F7F8F9F10F11F12F13F14F15F16F17

Paper: PMC8550843
